Gene lists read by software from the paper's tables and supplementary files (Rummagene). Names were converted to human gene symbols, whatever the organism studied; row order is not kept.

Genes (5): CA1 CA2 CA3 CA4 FAT1
Column: 40360_2023_Article_670.nxml--Code; 40360_2023_Article_670.nxml--Brand_code; 40360_2023_Article_670.nxml--Brand_Code
Caption: was found within the specification, between 0 and 15, and 50 and 100, respectively [2**4**]  Difference factor (f1) and similarity factor (f2) values of different carbamazepine brands and innovator brands (TE6)CA1CA2CA3CA4ME5TE6

Paper: PMC10210453
